Source: Rummagene, which extracts columns of genes from supplementary tables. Genes are given as human symbols even where the study used another organism, and not in the table's order.

Genes (10): F10 ATP5PF F7 F2 F11 F3 F9 F5 F12 F8
Column: 2069.nxml--Family_Id; 2069.nxml--Unnamed_0
Caption: observed between families 7 and 8 and the highest between families 7 and 11 (**Table 2**)  Median Fst values (14,518 SNPs) among familiesF1F2F3F4F5F6F7F8F9F10F11F12F13

Genes (7): DIO3 DIO2 CENPX UBA7 ACKR2 USE1 MAB21L3
Column: 2069.nxml--Dam
Caption: observed between families 7 and 8 and the highest between families 7 and 11 (**Table 2**)  Median Fst values (14,518 SNPs) among familiesF1F2F3F4F5F6F7F8F9F10F11F12F13

Paper: PMC7263669
